Paper: PMC12468508
Source: Rummagene, which extracts columns of genes from supplementary tables. Genes are given as human symbols even where the study used another organism, and not in the table's order.

Column: brainsci-15-00951.nxml-Table_3-Label
Genes (8): C6, C7, C9, C5, C12orf57, C2, C4A, C3
